Gene lists read by software from the paper's tables and supplementary files (Rummagene). Names were converted to human gene symbols, whatever the organism studied; row order is not kept.

Genes (23): CD14, IRF7, IL2RA, NFKB1, CCL4, IL10, RRAS, CSF1R, IL13RA1, FOS, IL1B, CXCL1, IL1A, IL6, CCL3, BCL2A1, OAS3, CCL20, TRAF1, PTGS2, CSF3, IL12B, CYBB
Column: Table_1.xlsx-Sheet1-Unnamed_1
Caption: product specificity. Primers were synthesized by TsingKe Biotech according to NCBI database mRNA sequences (**Supplementary Table 1**)  Click here for additional data file

Paper: PMC8416891
